Paper: PMC9886283 (part 105 of 238)
Gene lists read by software from the paper's tables and supplementary files (Rummagene). Names were converted to human gene symbols, whatever the organism studied; row order is not kept.

Column: Table1.XLSX-target_module_dn_symbol-Unnamed_61
Caption: Click here for additional data file
Genes (2357): A4GALT AAAS AAR2 AARS1 AASS ABCA2 ABCB7 ABCB9 ABCC1 ABCC10 ABCC3 ABCD1 ABCD2 ABCE1 ABCF1 ABCF3 ABHD14A ABRAXAS2 ABT1 ACACA ACAN ACBD3 ACD ACE ACIN1 ACLY ACOT8 ACSL4 ACSS3 ACTC1 ACTG2 ACTN3 ACTN4 ACTR10 ACTR1B ACVR1 ACVR2A ADAM10 ADAM28 ADAM9 ADAMDEC1 ADAMTS2 ADARB2 ADCY3 ADCY7 ADCY8 ADD2 ADGRE5 ADGRG1 ADH5 ADI1 ADM ADM2 ADORA2B ADORA3 ADPRH ADTRP AFF1 AFG3L2 AGFG1 AGO1 AGRN AHCY AHDC1 AIMP1 AIMP2 AK1 AK2 AK5 AKAP10 AKAP5 AKAP7 AKR1B1 AKR1C3 AKR7A2 ALDH3B1 ALDH7A1 ALDOA ALG3 ALOXE3 ALPK1 ALPL AMD1 AMOT ANAPC15 ANAPC5 ANK3 ANKRD12 ANKRD17 ANKRD27 ANKRD36 ANO10 ANP32B ANTKMT ANXA3 ANXA7 AOC2 AP4S1 APAF1 APEX1 APH1A API5 APOBEC3C APOBR APOO APP APPBP2 AQR AR ARAP1 ARF1 ARF4 ARF5 ARFIP2 ARG2 ARGLU1 ARHGAP1 ARHGAP11A ARHGAP26 ARHGEF10 ARHGEF2 ARHGEF5 ARHGEF6 ARHGEF7 ARID4B ARIH2 ARK2N ARL1 ARL14 ARL5A ARL6IP1 ARL6IP4 ARL6IP5 ARMC7 ARMC8 ARMC9 ARMCX1 ARMCX4 ARMCX5 ARMCX6 ARNT2 ARPC1A ARPC5L ARPP19 ARPP21 ARSA ASAP3 ASB7 ASCC3 ASGR1 ASH2L ASIC3 ASPH ASPHD1 ASPM ASS1 ATF1 ATF2 ATF4 ATG5 ATG7 ATIC ATMIN ATP11A ATP13A2 ATP1A2 ATP1B1 ATP2A2 ATP2A3 ATP2B2 ATP2B3 ATP2B4 ATP2C1 ATP5F1D ATP5F1E ATP5IF1 ATP5ME ATP5MF ATP5MJ ATP5PD ATP6V0B ATP6V0D1 ATP6V0E1 ATP6V1B2 ATP6V1D ATP9A ATPAF2 ATR ATXN1 ATXN7L3B AURKA AURKB AVEN AVPR1A AXL AZGP1 AZIN1 B3GALT4 B4GALT1 B4GALT5 B4GALT7 B4GAT1 BABAM1 BACE1 BACH2 BAG1 BAG2 BAG3 BAIAP3 BANP BASP1 BATF BAZ1A BBLN BCCIP BCKDK BCL7B BECN1 BEX4 BHMT2 BIN1 BIN2 BIRC5 BLK BLMH BLTP2 BMI1 BMP6 BNIP3L BOP1 BORA BPTF BRCA1 BRD3 BRD9 BRIP1 BRIX1 BRPF1 BSN BTAF1 BTBD1 BTBD8 BTD BTG3 BUB1 BUB3 BUD23 BUD31 BZW1 C11orf58 C14orf93 C17orf75 C19orf53 C1QTNF1 C1orf174 C2CD5 C3 C3orf18 C4BPA C5orf15 C6orf47 C8orf33 CA11 CA8 CACNA1C CACNA1G CACNA1I CACNB1 CACNB2 CACYBP CALHM2 CALML5 CALY CAMK1D CAMK1G CAMK2G CAMK4 CAMSAP2 CANT1 CAP1 CAPN15 CAPNS1 CAPRIN1 CAPZA2 CAPZB CARD9 CASC3 CASP1 CASP5 CASP7 CASQ1 CASS4 CAST CAT CAVIN1 CBFA2T2 CBFB CBR1 CBX1 CBX3 CBX5 CBX6 CCDC121 CCDC177 CCDC47 CCDC57 CCDC69 CCDC81 CCDC85B CCDC88A CCIN CCN2 CCNA2 CCNB1 CCNB2 CCND1 CCND2 CCND3 CCNG1 CCP110 CCR4 CCRL2 CCT2 CCT3 CCT4 CCT6B CCT7 CD14 CD151 CD27 CD320 CD37 CD4 CD40 CD46 CD52 CD55 CD58 CD59 CD74 CD81 CD8A CDC20 CDC25B CDC37 CDC42EP1 CDC45 CDC6 CDCA4 CDCA8 CDH13 CDH19 CDH3 CDH8 CDHR1 CDK1 CDK19 CDK2AP1 CDK2AP2 CDK4 CDK5R1 CDK5R2 CDK5RAP1 CDK7 CDKL2 CDKN1B CDKN2AIP CDKN3 CDR2 CDT1 CEBPB CEMIP2 CENPA CENPB CENPF CENPM CENPO CEP112 CEP170 CEP250 CEP55 CEP83 CERT1 CFAP69 CHAC1 CHAF1B CHD4 CHEK2 CHERP CHI3L1 CHIC2 CHMP1B CHMP2A CHMP4A CHMP7 CHPF CHST1 CHST15 CHST7 CHTOP CHUK CIAPIN1 CIC CIRSR CIT CLCA4 CLDN5 CLEC10A CLEC11A CLIC4 CLMN CLN5 CLP1 CLPB CLSTN3 CLTB CLTC CLUH CMC2 CNDP2 CNIH1 CNOT7 CNOT9 CNP CNTN2 COA1 COA3 COA4 COG4 COIL COL13A1 COL21A1 COL4A1 COL5A2 COL9A2 COLQ COMMD9 COMP COPB2 COPE COPG1 COPS7A CORIN COTL1 COX15 COX16 COX4I1 COX8A CPA3 CPE CPED1 CPNE1 CPNE3 CPNE6 CPSF1 CPSF6 CPTP CRABP2 CREBZF CRHR1 CRK CRKL CRLF3 CRTAP CRYBG2 CRYZ CSE1L CSF1 CSF2RA CSF3 CSGALNACT2 CSK CSNK1G1 CSNK1G3 CSNK2A2 CSNK2B CSRP1 CSTB CTAGE9 CTBS CTDSPL CTNNA1 CTNNBL1 CTPS1 CTRL CTSA CTSB CTSD CTSH CTSW CUL4A CUL4B CUL9 CUTC CUX2 CWF19L1 CX3CL1 CXCL5 CXXC1 CXXC4 CYB5R1 CYP26B1 CYTH4 DAAM2 DAG1 DAGLA DALRD3 DAP3 DAZAP1 DBF4 DBF4B DCAF15 DCK DCLRE1A DCPH1 DCPS DCTN3 DCTPP1 DCXR DDAH1 DDB2 DDX31 DDX46 DDX60 DEAF1 DECR1 DENND1B DENND2D DEPTOR DESI2 DET1 DEXI DHX15 DHX16 DHX30 DHX34 DIP2C DIPK1A DKK1 DKK3 DLD DLGAP5 DLL3 DLST DMD DNA2 DNAH6 DNAI4 DNAJB1 DNAJB5 DNAJC13 DNAJC8 DNAJC9 DNASE2 DNM1 DNM1L DNM3 DOC2A DOCK6 DOHH DPEP2 DPF2 DPM1 DPY19L4 DPYSL2 DRC11 DRG2 DRICH1 DSE DSG3 DSTYK DTL DTWD1 DTX4 DUS1L DUSP14 DUSP4 DUT DYNC1H1 DYNC2H1 DYNC2I1 DYNLRB1 DYRK1B DZIP3 E2F5 E4F1 EBNA1BP2 EBP ECE1 ECHDC1 ECHS1 EDEM2 EDN1 EDN3 EDNRA EDRF1 EEF1A2 EEF1AKMT3 EEF1B2 EEF1D EEF1E1 EEIG1 EFHD2 EHBP1L1 EHMT1 EIF2S2 EIF3B EIF3D EIF3I EIF4A3 EIF4B EIF4EBP1 EIF4H EIF5 ELAC2 ELAVL3 ELAVL4 ELF1 ELK3 ELMO1 ELMO2 ELOA ELOVL5 ELP1 EMC7 EMC8 EMC9 EMP2 ENAH ENO1 ENOSF1 ENTPD1 ENTPD4 ENTREP2 EPB41L2 EPB41L4A EPHA2 EPHB1 EPHB2 EPHB4 EPOR EPRS1 EPS15 ERAP1 ERBB2 ERBB4 ERC1 ERCC2 ERG28 ERH ERO1A ESPL1 ESRP2 ETFB ETNK1 ETNK2 ETV4 EXO1 EXOSC10 EXOSC7 EXOSC9 EXT1 EXTL1 EXTL2 EZH2 F2RL1 FAAH FADD FADS1 FAF1 FAHD2A FAM124B FAM216A FAM3C FAM53C FANCI FAR2 FARP1 FAS FASTK FAT1 FAXDC2 FBL FBLN1 FBXL18 FBXL2 FBXO2 FBXO28 FBXO7 FBXO9 FCGR2C FCMR FCRL2 FDFT1 FES FEZ1 FEZF2 FFAR3 FGD2 FGF12 FGF14 FGFR2 FHL1 FHL2 FIG4 FILIP1L FIRRM FKBP1A FKBP3 FKBP4 FKBP9 FLII FLRT3 FLT1 FN3KRP FNBP1 FOSL1 FOXI1 FOXJ1 FOXM1 FPGS FRMPD4 FRS3 FRY FSTL1 FSTL3 FUT1 FXR2 FXYD6 FZD1 FZD5 FZD7 G3BP1 GAA GABPA GABRG2 GABRP GAD1 GAGE1 GAL GALE GALNT11 GAR1 GATA6 GBE1 GCAT GCKR GCLC GCN1 GDAP1 GDE1 GDF10 GDF15 GDI2 GDPD3 GEMIN6 GFOD2 GFPT1 GGCT GGPS1 GHITM GID4 GINS2 GINS3 GIPC1 GIT1 GIT2 GJA1 GK3 GLB1 GLDC GLE1 GLRB GLRX GLRX2 GLT8D1 GMFG GMIP GMPPA GMPR2 GNAS GNB5 GNPDA1 GNRH1 GOLGA8H GON4L GOT2 GPALPP1 GPLD1 GPN1 GPR143 GPR157 GPR161 GPR162 GPR37 GPR37L1 GPR65 GPRASP3 GPS1 GPX7 GRAMD1B GRAP GREM1 GRIA3 GRIK4 GRIN2C GRM3 GRN GRPEL1 GRSF1 GRWD1 GSDMB GSK3A GSN GSS GSTA4 GTF2A2 GTF2E2 GTF2H5 GTF2IRD1 GTF3A GTF3C4 GTPBP8 GTSE1 GUF1 GUSB GYG1 GYPC GZMK H1-10 H1-2 H2AX H2BC11 H2BC9 H6PD HADH HADHA HAND2 HAT1 HAUS4 HAUS5 HAX1 HBP1 HDAC2 HDAC6 HDGF HEATR3 HEATR6 HES2 HEXA HGD HIGD2A HINT1 HIPK2 HIRA HJURP HK1 HLA-DQA1 HLA-DQB1 HLA-F HLCS HLTF HMG20B HMGB1 HMGCR HMGCS1 HMGN4 HMMR HMOX1 HNRNPA1 HNRNPA3 HNRNPAB HNRNPD HNRNPDL HNRNPF HNRNPH1 HNRNPH3 HNRNPU HNRNPUL1 HOMER1 HOMER3 HOXA10 HOXA3 HOXA6 HOXB3 HOXB5 HP1BP3 HR HRAS HRC HRK HSD17B10 HSD17B11 HSP90AA1 HSP90AB1 HSP90B1 HSPA12A HSPA4 HSPA8 HSPB1 HSPD1 HSPE1 HSPH1 HTRA2 HYI IARS2 IBTK ICAM3 ICMT ICOSLG IDH1 IDH2 IDI1 IFI35 IFI44 IFIT2 IFIT5 IFITM2 IFNAR1 IFRD2 IFT140 IFT74 IGF2BP2 IGF2R IGFBP6 IGSF1 IGSF9B IK IKBKE IL10RA IL17RB IL1R2 IL32 IL36G IL36R IL7 ILF3 IMMT IMP3 ING1 INKA2 INPP5A INSIG1 INSM1 INSR INTS5 IPO9 IQCB1 IRF2 IRF6 ISCA1 ISLR ITFG1 ITGA8 ITGA9 ITGAE ITGAM ITGAV ITGB1 ITGB1BP1 ITGB3BP ITGB4 ITGB5 ITIH3 ITM2B ITPKB ITPR3 IVD JMJD1C JMJD6 JPH2 JPT1 JTB KALRN KATNIP KAZN KCNA1 KCNA5 KCNAB3 KCNC1 KCNC4 KCND1 KCNH6 KCNIP2 KCNJ3 KCNMA1 KCNMB2 KCNN1 KCNN3 KCNN4 KCNQ2 KCNV1 KCTD13 KCTD15 KCTD5 KDELR1 KDELR3 KDM2A KDM3A KDM6A KDM8 KDSR KEAP1 KHDRBS2 KHSRP KIAA0586 KIAA0930 KIDINS220 KIF11 KIF14 KIF18B KIF20A KIF20B KIF22 KIF2C KIF4A KIFC1 KITLG KL KLF13 KLF8 KLF9 KLHDC8A KLHL2 KLHL24 KLK1 KLK13 KLRD1 KMT5B KPNA2 KPNA3 KPTN KRAS KREMEN2 KRT1 KRT10 KRT18 KRT19 KRT32 KRT8 KTN1 KYAT1 L3MBTL1 LAMB4 LAMC3 LAMP2 LAMTOR2 LAMTOR3 LARP4 LARS1 LASP1 LATS1 LBR LCK LDHB LDOC1 LEPROT LFNG LGALS1 LGALS2 LGALS3BP LGALS8 LHCGR LHPP LIAS LIG1 LIG4 LILRB2 LILRB3 LILRB5 LIMS1 LIMS2 LIPE LIPG LLGL2 LMNB1 LMNB2 LMTK2 LONRF3 LOXL2 LPAR6 LPGAT1 LRFN3 LRIG1 LRIG2 LRP10 LRP5 LRPAP1 LRRC20 LRRC36 LRRC41 LRRC42 LRRFIP2 LRRK1 LSM12 LSM2 LSM4 LSM5 LSM8 LTA4H LTBP3 LY6G6C LY6H LY96 LYPLA1 LYRM1 LYRM2 LZTR1 MAB21L4 MACIR MACROD1 MACROH2A2 MAD2L1 MAEA MAGED1 MAGEL2 MAK16 MALT1 MANF MAP1LC3B MAP2K2 MAP3K3 MAP4 MAP4K3 MAPK10 MAPK8IP1 MAPK8IP3 MAPKAPK2 MARCKS MARCKSL1 MARK1 MAST3 MBTD1 MCC MCM2 MCM3 MCM3AP MCM5 MCM9 MCPH1 MCTS1 MCUR1 MDH1 MDH2 MDK MED1 MED12 MED7 MED9 MEGF6 MEGF8 MEIS2 MELK MEPCE MEST METAP1 METTL22 METTL25B MFAP3 MFNG MFSD6 MGA MGLL MICA MIF MIOS MKKS MKNK1 MKNK2 MKRN1 MLEC MLLT11 MLST8 MMACHC MME MMP2 MMUT MNAT1 MOCS1 MORC3 MORF4L1 MPDU1 MPG MPP1 MPPED2 MPV17 MPZL1 MPZL2 MRAS MRE11 MRM1 MRM2 MRPL12 MRPL15 MRPL17 MRPL18 MRPL23 MRPL34 MRPL35 MRPL39 MRPL42 MRPL49 MRPL58 MRPL9 MRPS12 MRPS14 MRPS15 MRPS16 MRPS28 MRPS30 MRPS34 MRPS35 MRPS7 MSH6 MSL3 MSMO1 MST1R MTCH2 MTCL2 MTERF3 MTF2 MTG1 MTHFD1 MTHFD2 MTMR3 MTPAP MTR MTREX MTSS1 MTUS1 MUL1 MXI1 MXRA7 MYBL1 MYC MYCBP MYCBP2 MYF5 MYH7B MYO16 MYO1C MYO5A MYOF MYOZ1 MYOZ2 MYT1 N4BP2L1 N4BP3 NAA15 NABP2 NACA NAIP NAP1L1 NAP1L4 NAPA NBN NBPF10 NBR1 NCAPG2 NCAPH NCK2 NCOA6 NCR3 NDFIP1 NDOR1 NDUFA1 NDUFA3 NDUFA8 NDUFAB1 NDUFAF3 NDUFB11 NDUFB3 NECAB2 NECAP1 NECAP2 NECTIN1 NEIL3 NEK1 NEK7 NELFA NELFB NENF NET1 NEU1 NEURL1 NFE2L2 NFIB NFIX NFKB1 NFS1 NGFR NHLH2 NHP2 NIF3L1 NIPSNAP1 NIPSNAP2 NIT1 NIT2 NKTR NLRP1 NME4 NME7 NMI NMT1 NMT2 NMU NOAZFP NOC4L NOCT NOD1 NOL11 NOL6 NOLC1 NOP14 NOP16 NOP53 NOP56 NOSIP NOTCH3 NPIPB3 NPM1 NPY NR2F1 NR2F2 NR2F6 NR3C1 NR5A2 NR6A1 NRAS NRIP1 NRL NRN1 NRP1 NSA2 NSDHL NSUN3 NT5DC2 NT5E NUBP2 NUCB2 NUCKS1 NUDC NUDCD3 NUDT6 NUFIP1 NUMA1 NUP205 NUP214 NUP54 NUP62 NUP85 NUP88 NUP93 NUSAP1 NXF3 NXPH3 OCA2 ODC1 OGG1 OIP5 OMD OPA1 OR10H3 OR12D3 ORAI3 ORC1 ORMDL2 OSBPL10 OSER1 OSGIN1 OSGIN2 OSTF1 OVOL2 OXA1L OXLD1 OXR1 OXSR1 P4HA1 PACC1 PAK5 PALS1 PAOX PAPPA PAPSS2 PARD6A PARP1 PARP11 PARPBP PATJ PATZ1 PAXBP1 PCBD1 PCBP4 PCDH9 PCDHA9 PCDHB11 PCDHB12 PCDHB6 PCGF1 PCLAF PCLO PCM1 PCMT1 PCNA PCOLCE PCOLCE2 PCYOX1 PDCD5 PDCL PDE1B PDE1C PDE4DIP PDE5A PDHB PDHX PDIA2 PDIA4 PDLIM1 PDLIM4 PDS5A PDZD8 PEBP1 PEG10 PELI1 PER1 PERP PEX10 PEX5L PFDN4 PFKFB1 PFKFB2 PFKL PFN1 PGAM1 PGF PGLS PGM1 PGRMC1 PHF3 PHF8 PHGDH PHKA2 PI4K2A PICK1 PIDD1 PIGF PIGH PIGK PIGL PIGP PIGR PIK3C2A PIK3C3 PIK3CA PIN1 PIP4K2B PJA1 PJA2 PKIA PKM PKMYT1 PKN2 PKP3 PLA2G15 PLA2G6 PLA2G7 PLAC8 PLAU PLCG2 PLCH1 PLD2 PLEC PLEKHA5 PLEKHA6 PLEKHH3 PLEKHO1 PLGRKT PLK1 PLLP PLOD1 PLP2 PMF1 PML PMM2 PMPCA PMPCB PNMA8A PNOC PNPO POFUT1 POLA2 POLB POLD2 POLDIP2 POLE2 POLG2 POLL POLR1E POLR1F POLR2D POLR2G POLR2H POLR2I POLR3D POMT2 POP1 POP4 POU2AF1 POU2F1 POU3F3 PPA1 PPA2 PPCS PPFIA3 PPIA PPIH PPP1CA PPP1CC PPP1R12A PPP1R12B PPP1R14B PPP1R16B PPP1R17 PPP1R7 PPP2R2A PPP2R2B PPP2R3A PPP2R3C PPP2R5A PPP2R5C PPP2R5E PPP4C PPP4R2 PPP6R3 PPRC1 PRAF2 PRC1 PRDM1 PRDM13 PRDX1 PRDX3 PRDX4 PREPL PRKAA2 PRKACA PRKAG1 PRKAG2 PRKAR1A PRKAR1B PRKCSH PRKDC PRKG1 PRKX PRMT1 PRMT2 PRMT3 PRMT5 PRPF39 PRPF4 PRPF40A PRPF6 PRPF8 PRR14 PRR7 PRRC2A PRSS16 PRSS23 PRSS8 PRUNE2 PSAT1 PSEN1 PSIP1 PSMA4 PSMA7 PSMB3 PSMB6 PSMB8 PSMD10 PSMD13 PSMD2 PSMD3 PSMD4 PSMD9 PSME1 PSME2 PSME3 PSMG1 PSTPIP2 PTBP1 PTDSS1 PTDSS2 PTER PTGDR PTGER2 PTGIR PTH1R PTK2B PTOV1 PTPN1 PTPN11 PTPN12 PTPN14 PTPN18 PTPRB PTPRC PTPRH PTPRK PTPRN PTRH2 PTTG1 PUF60 PUM2 PUM3 PWP1 PXDN PXMP2 PXN PYCARD PYCR1 PYCR3 PYGB QDPR QTRT1 R3HDM2 RAB22A RAB23 RAB25 RAB27B RAB33A RAB33B RAB38 RAB3B RABEPK RABGGTB RACGAP1 RAD1 RAD17 RAD21 RAD23A RAD23B RAD51AP1 RAD51C RAD54B RAD9A RAE1 RALY RAN RANBP1 RANBP3 RANBP6 RANBP9 RAP2A RAPGEF4 RASGRF1 RASGRP3 RASL11B RASL12 RASSF1 RB1 RBBP8 RBFOX1 RBL2 RBM14 RBM15 RBM34 RBM8A RBMS2 RCAN3 RCBTB2 RCC1 RCN1 RCN2 RECQL4 REEP5 RELB RER1 RETREG1 REXO2 RFC3 RFX3 RGCC RGP1 RGS11 RGS12 RHBDF1 RHBDL1 RHOA RHOC RIBC2 RIF1 RIMS3 RITA1 RLIG1 RNASEH1 RND2 RNF121 RNF126 RNF128 RNF139 RNF187 RNF31 RNF44 RNH1 RNMT RNPEP RNPS1 RPA2 RPH3AL RPIA RPL13A RPL15 RPL23A RPL24 RPL27A RPL30 RPL32 RPL35A RPL36 RPL36AL RPL37 RPL41 RPL7A RPLP0 RPLP1 RPLP2 RPN1 RPP30 RPS12 RPS14 RPS2 RPS20 RPS23 RPS24 RPS27 RPS27A RPS27L RPS3 RPS3A RPS4X RPS4Y1 RPS6KA1 RPS6KA4 RPS6KA6 RPSA RRAD RRAGB RRAGD RREB1 RRP1B RRP9 RSAD1 RSBN1 RSRP1 RTCB RTL8A RTN2 RTN3 RTRAF RUBCNL RUNX1T1 RUNX2 RUVBL2 RWDD1 RYBP S100A10 S100A13 S100A6 S100PBP S1PR5 SACM1L SAE1 SALL2 SAMD4B SAP18 SAP30 SAR1A SARDH SART3 SBNO2 SBSPON SCAMP3 SCAMP5 SCAND1 SCARB1 SCARF1 SCCPDH SCD SCEL SCG3 SCGB1D2 SCGN SCN1B SCN8A SCRN3 SDC3 SDR39U1 SDS SEC16A SEC23B SEC23IP SEC24B SEC24C SEC31B SEC61A1 SEC61B SEC61G SECISBP2 SEH1L SEL1L3 SELENOT SELP SELPLG SEMA3B SEMA4D SENP3 SERPINF1 SERPINH1 SETBP1 SETD3 SETD5 SF3A1 SF3A3 SF3B2 SF3B3 SFI1 SFN SGK1 SGK2 SGPL1 SH3BGR SH3GLB2 SHANK2 SHB SHC1 SHROOM2 SIGLEC7 SIGLEC9 SIGMAR1 SIL1 SIPA1 SIPA1L1 SIRPA SIRT1 SIRT4 SIRT5 SIVA1 SKIC2 SKIC8 SLAMF7 SLBP SLC12A6 SLC12A9 SLC14A1 SLC17A5 SLC19A1 SLC19A2 SLC24A3 SLC25A15 SLC25A28 SLC25A3 SLC25A36 SLC25A38 SLC25A4 SLC25A46 SLC25A5 SLC25A6 SLC27A2 SLC27A3 SLC27A5 SLC2A11 SLC2A6 SLC30A5 SLC35A1 SLC35B1 SLC35E2B SLC35F2 SLC35G2 SLC37A4 SLC39A14 SLC3A2 SLC52A1 SLC61A1 SLC67A2 SLC6A16 SLC6A9 SLC75A1 SLC7A5 SLC7A6 SLC7A7 SLC7A8 SLC8A1 SLC8A2 SLC8B1 SLC9A7 SLF2 SLFN12 SLIRP SMARCA4 SMARCA5 SMARCD2 SMC1A SMC2 SMC3 SMC4 SMG5 SMG7 SMIM7 SMNDC1 SMS SMURF1 SNAP29 SNCAIP SNCG SND1 SNIP1 SNRNP25 SNRNP35 SNRNP40 SNRPA SNRPA1 SNRPB SNRPB2 SNRPD1 SNRPD2 SNRPF SNRPG SNRPN SNUPN SNW1 SNX11 SNX13 SNX17 SNX24 SNX4 SNX5 SNX6 SNX7 SOBP SOCS7 SORD SOS1 SOWAHC SOX9 SP1 SP110 SP140 SPAG5 SPAST SPATS2L SPC25 SPCS1 SPOCK3 SPP1 SPRED2 SPRY1 SPSB3 SPTAN1 SQSTM1 SRC SRD5A1 SREBF1 SRGAP3 SRM SRP54 SRPK3 SRPRB SRPX SRR SRSF3 SRSF6 SRSF7 SS18L2 SSBP1 SSBP3 SSH1 SSNA1 SSR2 SSRP1 SSX7 ST3GAL2 ST7 STAG2 STAM2 STAMBP STARD5 STARD7 STEEP1 STK17A STK25 STK39 STMN1 STMN3 STUB1 STX11 SUCLG2 SUGCT SULT2B1 SULT4A1 SUMO1 SUMO3 SUN2 SUPT16H SUPT7L SUPV3L1 SURF2 SUV39H1 SYNGR2 SYPL1 SYT11 SYT5 TACC2 TACC3 TAF13 TAL1 TASP1 TATDN2 TBC1D1 TBC1D16 TBC1D5 TBCD TBKBP1 TBL1X TBL1XR1 TBL2 TBPL1 TBR1 TBX19 TCEA1 TCEA2 TCEAL4 TCN2 TCP11L1 TCTA TDG TECR TEFM TEKT2 TELO2 TENM3 TES TEX10 TEX261 TFAM TFDP1 TFE3 TFPI TFPI2 THAP7 THBS2 THEMIS2 THG1L THOC6 THUMPD2 TIA1 TIMELESS TIMM10 TIMM13 TIMM17A TIMM23 TIMM8A TIMM8B TIMM9 TIPIN TK1 TKFC TKT TLCD3A TLE1 TLE3 TLK1 TLK2 TLN1 TM6SF1 TM9SF2 TMCO1 TMCO6 TMED10 TMED3 TMED9 TMEM109 TMEM11 TMEM120B TMEM134 TMEM140 TMEM177 TMEM204 TMEM222 TMEM223 TMEM231 TMEM243 TMEM254 TMEM255A TMEM267 TMEM33 TMEM35A TMEM39A TMEM45A TMEM50A TMEM53 TMEM59L TMEM8B TMLHE TMPO TMPRSS2 TNFRSF10B TNFRSF1B TNFRSF21 TNFSF15 TNFSF8 TNIP1 TNNI3 TNS1 TNS4 TOM1 TOM1L1 TOMM20 TOP2A TOP2B TOR1AIP1 TOX4 TP53 TP53BP1 TP53BP2 TP53I11 TP73 TPBG TPCN1 TPD52L1 TPI1 TPM1 TPP1 TRAF3IP3 TRAM2 TRAPPC14 TRAPPC3 TRAPPC9 TREX2 TRIAP1 TRIB1 TRIM28 TRIM3 TRIM31 TRIM32 TRIM8 TRIP10 TRIP11 TRIP6 TRIT1 TRMT1L TRNAU1AP TROAP TRPC6 TRPM3 TRPV2 TSKS TSKU TSPAN12 TSPAN3 TSPAN4 TSPO TSPOAP1 TSPYL1 TSR1 TSSC4 TST TTC3 TTC38 TTC9 TTI1 TTK TUBA1A TUBA4A TUBB TUBB3 TUBB4A TUBD1 TUBG1 TUFM TUSC3 TUT1 TWF2 TWSG1 TXLNA TXN TXNDC9 TXNL4A TXNRD1 TYMS TYW2 U2AF1 U2SURP UAP1 UBA2 UBA52 UBE2A UBE2D2 UBE2G1 UBE2M UBE2N UBE2S UBE2V2 UBE2Z UBFD1 UBL4A UBN1 UBR7 UBXN6 UBXN7 UCHL3 UCHL5 UFM1 UFSP2 UGGT2 UMPS UNC119B UNC50 UNC5B UQCC1 UQCR10 UQCRFS1 UQCRQ URB1 URI1 UROD UROS USF2 USP1 USP14 USP22 USP27X USP33 USP49 UTP11 UTP18 UTP3 UTRN UXT VAMP3 VAT1 VBP1 VCAN VCP VDAC1 VEGFA VHL VILL VIM VKORC1 VPS13B VPS13C VPS16 VPS35L VPS4A VPS51 VRK1 VSIG4 WAPL WASHC4 WBP2 WDFY3 WDHD1 WDR1 WDR12 WDR18 WDR26 WDR4 WDR43 WDR6 WDR76 WIPF2 WIZ WSB2 WT1 WWTR1 XBP1 XDH XPO1 XPO6 XPO7 YARS1 YARS2 YBX3 YIF1A YIPF2 YKT6 YLPM1 YME1L1 YTHDF2 YWHAB ZBED8 ZBTB11 ZBTB24 ZBTB33 ZBTB43 ZC2HC1C ZC3H11A ZC3H4 ZCCHC14 ZCCHC2 ZDHHC24 ZDHHC4 ZEB2 ZER1 ZFAND3 ZFP36L2 ZFPL1 ZFR2 ZFYVE26 ZHX2 ZHX3 ZMYM3 ZMYND10 ZNF112 ZNF124 ZNF132 ZNF135 ZNF154 ZNF165 ZNF202 ZNF219 ZNF224 ZNF225 ZNF232 ZNF234 ZNF250 ZNF253 ZNF263 ZNF264 ZNF274 ZNF280D ZNF32 ZNF324 ZNF331 ZNF343 ZNF35 ZNF354A ZNF384 ZNF385D ZNF395 ZNF460 ZNF500 ZNF510 ZNF614 ZNF623 ZNF646 ZNF652 ZNF667 ZNF669 ZNF672 ZNF750 ZNF768 ZNHIT3 ZPR1 ZSCAN9 ZW10 ZWINT ZYX
